Paper: PMC2263127 (part 3 of 9)
Source: Rummagene, which extracts columns of genes from supplementary tables. Genes are given as human symbols even where the study used another organism, and not in the table's order.

Column: pone.0001816.s002.xls-Terms_with_Genes_Bcat_up_Bild-Title; pone.0001816.s001.xls-Bcat_up_Bild-Symbol
Genes (831): AAMDC, ABCC9, ABHD16A, ACAA2, ACADS, ACOT11, ACRBP, ACTA1, ACTN2, ADARB1, ADCY1, ADCY10, ADCY5, ADCY8, ADGRD2, ADGRL1, ADIG, ADPRH, ADRA2C, AFDN, AGPAT2, AGPAT3, AGRN, AGTR2, AHDC1, AHI1, AHR, AK8, AKR1E2, AKT3, ALDH1B1, ALDH2, ALDH3B1, ALKBH7, AMDHD2, AMER1, AMN, ANKRD9, ANKS1B, AOPEP, AP1G2, AP1S3, APC2, APCDD1, APOBEC3F, APOC2, APOL1, APOL4, APOL6, APOM, ARAP1, ARHGAP22, ARHGAP24, ARHGAP30, ARHGAP32, ARHGDIG, ARHGEF39, ARID2, ARID5B, ARL6IP4, ARMC9, ARPC4, ARSD, ARVCF, ASB10, ASPSCR1, ATAD3C, ATG4D, ATN1, ATP1A4, ATP2B2, ATP2B3, ATP6V0E1, AVPR2, AXIN2, B3GAT3, B3GNT8, B4GALT1, B4GALT7, B9D1, BAIAP2L2, BAMBI, BASP1, BAZ1B, BBC3, BCAP29, BCAS1, BCAS4, BCL2L11, BHLHE22, BHMT2, BIN1, BLK, BMP4, BRSK1, BTN3A2, C1QC, C3AR1, C7, CA11, CABP2, CABYR, CACNA1G, CADM4, CAMK1, CAPS, CARD14, CARD8, CARMIL2, CARMIL3, CATSPERT, CAV2, CAVIN2, CCDC136, CCDC171, CCDC185, CCDC22, CCK, CCR10, CCR6, CD151, CD1E, CD22, CD68, CD7, CD8B, CDC42SE1, CDHR5, CDIN1, CDK5R2, CDKN1C, CDKN2B, CELF3, CEMIP, CEP128, CGREF1, CHN1, CHPF, CHRD, CHRNA1, CHRNA10, CHRNB2, CHST1, CHST13, CIT, CIZ1, CLCN4, CLDN23, CLDN5, CLEC11A, CLEC16A, CLN6, CLTA, CNKSR2, CNOT2, CNOT3, CNOT4, CNPY3, COL2A1, COPS9, CPLX2, CPNE4, CPO, CPQ, CPT1A, CPT1C, CR1, CRTAM, CRYGD, CSNK1G1, CST2, CTNND2, CTSD, CYB5R3, CYP24A1, CYP2C9, CYP4F12, CYRIA, DCAF4L2, DCAF6, DCUN1D2, DDRGK1, DDX4, DDX54, DDX56, DEFB1, DHODH, DHX30, DHX37, DIRAS1, DLG3, DLL4, DMRT3, DNAJC12, DNM1, DOHH, DOK1, DOK6, DPPA4, DRC10, DRC11, DRD1, DVL3, DXO, EAF2, EDDM3A, EHD2, EHMT2, EMSY, ENPP3, ENPP7, ENTPD2, EPB41L1, EPHA7, EPHB6, EPN1, ESM1, ESR1, ESR2, EXOSC4, F10, F11, FAAP20, FABP3, FAM227B, FAM78A, FAM9C, FARP2, FARSA, FBRS, FBXL8, FBXO24, FBXW10B, FCER1A, FCN2, FGF17, FGF18, FGF19, FGF22, FGF9, FGL1, FIBCD1, FLII, FLYWCH1, FMN2, FMNL1, FOSL2, FOXC1, FOXD3, FOXO4, FOXP4, FOXQ1, FOXR2, FRA10AC1, FRAT1, FRZB, FURIN, FUS, FUT2, FUT6, FXYD2, FYB1, GABARAPL1, GABRA3, GABRA5, GABRB3, GABRD, GAGE1, GALNT6, GAS1, GATA2, GBP6, GCNT4, GDF15, GFOD1, GHSR, GIMAP7, GIT1, GJA8, GORASP2, GP1BB, GPATCH4, GPD1, GPI, GPR161, GPR162, GPR26, GRAP2, GREM2, GRIA3, GRIA4, GRIK4, GRIN1, GRM8, GSDMB, GTSE1, GUSB, GYG2, H2AC17, H2AX, H2BC13, H4C13, H4C8, HABP4, HAUS5, HAVCR2, HAX1, HBEGF, HCRTR2, HDAC11, HES7, HGD, HHATL, HIC2, HID1, HJV, HK2, HLA-DOB, HMGB2, HNRNPA0, HNRNPD, HOXA10, HOXA3, HOXA4, HOXA9, HOXB13, HOXB8, HOXD13, HPR, HRK, HS6ST1, HSD17B14, HTR7, HTRA2, HUNK, ICAM2, ID2, IFI27L2, IFT27, IGFALS, IGFBP5, IGFL2, IL17RE, IL1RAPL1, IL36B, IQCC, IRAG2, IRS1, ITGA9, ITGB3, ITIH3, JAKMIP1, JAML, KANK3, KCNC2, KCNH6, KCNIP2, KCNT1, KIAA0825, KIF1C, KIF3C, KISS1R, KLHDC3, KLHL14, KLK15, KLK3, KNL1, KREMEN1, KRT7, KRT74, KRT86, L1TD1, LAIR1, LAMA2, LAT, LBH, LCN6, LGR6, LILRA4, LILRA5, LILRB1, LINGO1, LMAN1L, LMAN2, LMNA, LMOD3, LONRF1, LPCAT4, LRATD1, LRRC46, LRRC71, LRRC74A, LRRFIP2, LSM11, LSM14B, LTK, LYPD1, LZTS1, MAGEA4, MAGEE1, MAN2C1, MANEAL, MAP2K3, MAP2K7, MAP4, MAPK4, MARCO, MATK, MAZ, MCM4, MCOLN2, MEAF6, MED16, METRN, MFGE8, MFN2, MFNG, MGAT3, MIA2, MIB2, MMP16, MMP2, MMP7, MOG, MPP4, MRE11, MRPL28, MRPL51, MRPS12, MRPS18A, MRS2, MTG2, MTHFD1L, MTMR11, MUC13, MUC17, MUC3B, MVB12B, MYADM, MYBL1, MYF5, MYL10, MYL9, MYLK, MYNN, MYO1C, MYO7A, MYO7B, MYOG, N4BP2L1, NACC1, NAV2, NCAM1, NCAN, NCKIPSD, NCR3, NDRG2, NFAM1, NFATC1, NFATC4, NFIC, NFIX, NGB, NHLH1, NIN, NIPAL3, NKD1, NKX3-1, NKX6-1, NME7, NMNAT3, NPPA, NRIP2, NRP2, NSL1, NSMAF, NTNG2, NUCKS1, NUDT10, NUDT16L1, NUDT4, NUMBL, NUP214, OAZ2, OGG1, OLFM4, ORAI2, OSGIN1, OTUD5, OVOL2, P2RY14, P3H2, PACSIN3, PAK2, PALM2AKAP2, PAOX, PAPPA, PAPSS2, PARVB, PAWR, PBX2, PBXIP1, PCBP3, PCDH1, PCGF2, PCSK7, PCYT1A, PDE11A, PDE4A, PDK2, PDLIM3, PDLIM4, PDLIM7, PFDN4, PFDN6, PFKL, PGBD2, PGM5, PHC3, PHLDA3, PIF1, PIGR, PIP5K1C, PIWIL1, PKD1L1, PKHD1L1, PKMYT1, PKNOX1, PLA2G5, PLA2G6, PLAAT3, PLCD1, PLCE1, PLD4, PLEKHA8, PLN, PLXNA4, PMS2, PNKP, PNMA6A, PNPLA2, POC1A, POF1B, POFUT1, POFUT2, POLH, POU4F1, PPARA, PPFIA3, PPIB, PPP1R3F, PPP2R2B, PPP2R5C, PPP6R1, PQBP1, PRB4, PRDM8, PRKAA2, PRKCA, PRKCG, PRLR, PRMT1, PRMT7, PRMT8, PSIP1, PSTPIP1, PTAFR, PTCD1, PTGES2, PTPRA, PWWP2B, PXYLP1, QTRT2, RAB11FIP4, RAB1A, RAB20, RAB3IL1, RAB40C, RABEP2, RAC3, RAG1, RANBP1, RAP2C, RAPGEF1, RASGRP2, RCOR2, REC8, RER1, RETNLB, RGMA, RGS1, RGS12, RGS6, RHEB, RHOV, RIC1, RIMS4, RIPOR2, RNF151, RNF187, RNF207, RNPEPL1, ROR1, RPL10, RPL23A, RPL27, RPL27A, RPL37A, RPL38, RPLP2, RPS10, RPS11, RPS19, RPUSD3, RTF2, RTN4RL1, RUNX2, RUNX3, SAA2, SACK1C, SAE1, SALL3, SBSPON, SCAMP4, SCARA5, SCARB1, SCGB3A1, SCN2B, SCN8A, SCT, SEC14L2, SELENBP1, SEMA6B, SERGEF, SERINC2, SEZ6L2, SF3A2, SGPP2, SH3BP2, SHARPIN, SHISA4, SINHCAF, SIPA1L2, SIRT5, SIVA1, SLAMF7, SLC12A3, SLC12A9, SLC13A3, SLC17A1, SLC17A9, SLC18A2, SLC22A4, SLC22A7, SLC25A10, SLC27A2, SLC28A1, SLC2A14, SLC2A3, SLC2A9, SLC37A1, SLC39A8, SLC50A1, SLC52A1, SLC60A1, SLC6A2, SLC6A8, SLC7A1, SLC9A5, SLX1B, SMAD6, SMARCE1, SMG5, SMU1, SNPH, SNX21, SORBS3, SOX12, SOX4, SP8, SPACA3, SPAG16, SPEG, SPON1, SPSB4, SPTBN1, SPTSSA, SPTSSB, SRL, SRPX2, SRSF12, SSC4D, SSTR2, ST18, ST6GALNAC4, STBD1, STEAP1, STXBP2, SUGP1, SUN3, SYDE1, SYK, SYNE1, SYNGAP1, TAF4, TAP1, TAS2R45, TBC1D2, TBC1D22A, TBX15, TBX5, TBXAS1, TCEA2, TCF4, TECTA, TEX35, TF, TFPI, TFPI2, TFR2, TFRC, TGFBR3, THBS4, THY1, TIMM21, TINAG, TK1, TLE3, TLX2, TM7SF2, TMEFF2, TMEM25, TMEM63B, TMIE, TMOD1, TNFRSF19, TNFRSF8, TNFSF13, TNK2, TNNC1, TNPO2, TOMM22, TOX3, TP53I11, TP53TG5, TPD52L3, TPM2, TPPP, TRAF2, TRDN, TRIM17, TRIM43, TRIM8, TRIO, TRO, TRPC4, TRRAP, TSPAN10, TSPAN12, TSPAN16, TSPAN33, TTC23, TTC39A, TTYH2, TUBGCP5, TWIST1, TXLNB, TXNDC5, U2SURP, UAP1L1, UBE2J2, UBE3A, UBE3B, UBTF, UBXN10, UBXN6, UCN, UNC13D, UNC93B1, UPF1, USE1, VMO1, VNN1, VPS33A, VPS9D1, VSIG2, VSIR, VSTM2L, WDR5, WDR53, WDR55, WDR62, WDR72, WIF1, WNK1, WWOX, XAB2, XAGE2, XRCC1, XYLB, YIPF2, ZBED2, ZBTB47, ZC3H18, ZCCHC3, ZDHHC17, ZEB2, ZFAND2B, ZFPM1, ZMYND10, ZNF17, ZNF205, ZNF296, ZNF318, ZNF333, ZNF385A, ZNF44, ZNF483, ZNF484, ZNF503, ZNF555, ZNF556, ZNF599, ZNF600, ZNF613, ZNF688, ZNF696, ZNF703, ZNF710, ZNRF3, ZSWIM8

Column: pone.0001816.s002.xls-Terms_with_Genes_Src_up_Bild-Title; pone.0001816.s001.xls-Src_up_Bild-Symbol; pone.0001816.s003.xls-Src_up_Bild-Symbol
Genes (1337): A1BG, A4GALT, AAMDC, ABCA4, ABHD16A, ABLIM2, ACAA2, ACAP1, ACRBP, ACSS1, ACTN1, ADAM11, ADAM33, ADAMTS10, ADAMTS16, ADAMTS7, ADAMTSL2, ADAP1, ADARB1, ADCY1, ADCY3, ADGRD2, ADGRV1, ADIG, ADISSP, ADRA1D, ADRA2B, ADRA2C, AFMID, AGAP2, AGFG2, AGPAT2, AGPAT3, AGRN, AGTR2, AGXT, AKAP4, AKAP8L, AKNA, AKR1C1, ALDH1B1, ALDH3B1, ALKBH7, ALPI, ALPL, ALX3, AMACR, AMDHD2, AMER1, AMH, AMN, ANKMY1, ANKRD11, ANKRD2, ANKRD24, ANKRD40, ANKRD6, ANKRD9, ANKS1B, ANO8, AOAH, AP3S2, APBA3, APC2, APOBEC3G, APOBR, APOC2, APOC3, APOC4, APOL1, APOL2, APOL4, APOL6, APOM, APRT, ARAP1, ARF1, ARFRP1, ARHGAP23, ARHGAP30, ARHGAP33, ARHGAP9, ARHGDIG, ARHGEF15, ARID5A, ARL4C, ARL4D, ARL6IP4, ARMC9, ARPC4, ARVCF, ASB1, ASIP, ATAD3C, ATE1, ATF5, ATOH8, ATP1A3, ATP2B2, ATP2B3, ATP4A, ATP5MC3, ATP6V0E1, ATP8B3, AURKAIP1, AVPR1A, AVPR2, AZIN1, B3GALT6, B3GAT3, B3GNT6, B4GALT1, BAIAP2L2, BANP, BASP1, BBC3, BBOF1, BCAN, BCAP29, BCAS1, BCL2, BEST1, BGN, BHLHA15, BHLHE22, BIN1, BIRC7, BLVRB, BMP7, BOK, BPNT1, BPNT2, BRD4, BRF1, BRMS1, BRSK1, BTBD2, BTG2, BTRC, C10orf71, C19orf18, C1QA, C2, C21orf58, C4A, C7, C8G, CABP1, CABP2, CACHD1, CACNA1A, CACNA1G, CACNA1I, CACNG7, CACUL1, CADM4, CALML5, CALR, CAMK1, CAMK2B, CAMK2D, CAMTA1, CAPN15, CAPS, CARD14, CARD19, CARD8, CARMIL2, CAV2, CAVIN2, CBX1, CBY2, CCDC185, CCDC197, CCDC22, CCDC27, CCDC28B, CCDC80, CCDC9, CCKAR, CCL22, CCL24, CCL7, CCN1, CCN5, CCNJ, CCR1, CCR10, CCR6, CD14, CD151, CD300A, CD44, CD6, CD7, CD80, CD84, CD8B, CD99L2, CDAN1, CDC42, CDH15, CDH22, CDH23, CDK2AP2, CDKN1A, CDKN1C, CDKN2D, CEACAM4, CELA3B, CELF3, CELF4, CES1, CFAP61, CFB, CFC1, CHCHD5, CHMP6, CHPF, CHRD, CHRNE, CHST13, CHTOP, CIB3, CIITA, CITED2, CIZ1, CLCF1, CLCNKB, CLDN11, CLDN23, CLDN6, CLDN9, CLEC14A, CLN6, CLPS, CMKLR1, CNGB1, CNIH2, CNOT2, COL1A1, COL9A1, COMMD10, COQ8A, COQ8B, CORO1B, COX5B, COX6B2, CPLANE2, CPLX2, CPSF4, CPT1C, CPXM1, CRB3, CRELD1, CRIP1, CRX, CRYGD, CSNK1E, CSRNP1, CST2, CTAG1B, CTF1, CTNND2, CTSZ, CXCR5, CYB5R3, CYLC2, CYP11B2, CYP19A1, CYP1A2, CYP2A6, CYP2D6, CYP4F8, CYRIB, CYTH3, DAND5, DAPK3, DAZAP2, DBH, DBP, DCAF11, DCAF4L2, DCC, DCDC2, DCN, DDR2, DDX3Y, DDX49, DDX51, DDX54, DEFB1, DEFB103A, DEGS2, DENND2A, DGCR6L, DHRS7, DHX34, DHX37, DLG1, DLG4, DLL3, DLL4, DMTN, DNAH1, DNAH9, DNAJB8, DNAJC1, DNAJC4, DNAJC8, DNASE1, DNM1, DNMT3L, DNPH1, DOCK6, DOHH, DOK1, DOK4, DOK6, DOT1L, DPP4, DPT, DPYS, DPYSL4, DRC10, DRC11, DRC3, DRD2, DTX3, DUSP1, DUX1, DVL3, DXO, DYNC1H1, DYNLRB1, DYRK1B, ECI1, ECSIT, EEF1A1, EEF1A2, EEF1D, EFEMP1, EGFL7, EGLN2, EGR1, EHMT1, EHMT2, EIF1, EIF3F, EIF3L, EIF5A, ELAVL3, ELMOD3, ELOVL5, EMILIN1, EMILIN2, EML2, ENOX2, ENTPD2, EPN1, EPS15L1, ERBB4, ETNK2, ETV2, ETV7, EVC, EVX1, EXOC2, EXOSC5, EZH1, F10, F11, F2, FAAP20, FABP3, FAF1, FAM110D, FAM117B, FAM153A, FAM20C, FAM3A, FAM3D, FAM53C, FARP1, FARP2, FBLN2, FBXO2, FBXO24, FBXO31, FCER1A, FCHO1, FCN1, FCRL5, FFAR1, FGD2, FGD3, FGF18, FGF21, FGF22, FGF5, FGF8, FGFR2, FGFR4, FGL1, FHIP2B, FHL1, FKBP5, FKBP8, FKBPL, FLII, FLOT2, FLT3LG, FLT4, FMN2, FNDC5, FOS, FOXA3, FOXD2, FOXD4, FOXJ1, FOXN3, FOXO4, FOXP3, FREM1, FURIN, FUT5, FXR2, FXYD1, FXYD2, GABARAPL1, GABRA5, GABRB3, GABRD, GADD45GIP1, GAL3ST1, GALNT17, GAMT, GAREM2, GAS7, GATA2, GATA6, GATAD2A, GDAP1L1, GDF1, GDF15, GFER, GFPT1, GIMAP1, GIPR, GJA4, GJC2, GLI4, GLS2, GMFG, GMPPA, GNAT1, GNL1, GOLGA2, GP9, GPATCH3, GPATCH4, GPC2, GPD1, GPER1, GPI, GPR150, GPR161, GPR162, GPR20, GPR4, GPR42, GPRC5B, GPRC5C, GRAMD1A, GRAP2, GRIK1, GRIK5, GRIN1, GRIN2C, GRK6, GRM5, GSDMB, GSG1, GSK3A, GTF3C2, GTPBP1, GTSE1, GUSB, GYG2, H1-7, H2AC17, H2AC18, H2AC25, H2AC4, H2AX, H3-3A, H3-4, H4C13, H4C14, HAAO, HAND2, HAUS5, HAX1, HBEGF, HBQ1, HES4, HGSNAT, HHLA2, HIC1, HIC2, HID1, HIF1AN, HIF3A, HIGD2A, HINT3, HK2, HK3, HKDC1, HLA-DQB1, HMGB2, HMX1, HNF4A, HNRNPA0, HNRNPM, HOXA3, HR, HRH3, HRK, HS3ST1, HSD11B1L, HSD17B14, HSF1, HSPA12B, HSPA5, HTR2A, HTR7, HTRA2, IBA57, IBSP, ICA1, ICAM2, ICMT, IDUA, IFI27L2, IGF1, IGFALS, IGFBP5, IL12RB1, IL17C, IL17RE, IL1RAPL1, ING5, INPP5D, INSL3, INSL5, INSRR, IQCC, IRAG1, IRF2BP2, IRF4, ITGA2B, ITGAL, ITGB7, ITPK1, ITPKB, JUND, KANK3, KCNAB2, KCNC2, KCNC3, KCNC4, KCNE4, KCNF1, KCNH2, KCNH5, KCNIP2, KCNIP3, KCNJ5, KCNK10, KCNK4, KCNK7, KCNN3, KCNQ2, KCTD1, KCTD15, KCTD17, KCTD19, KCTD2, KCTD5, KHDC3L, KIAA0319, KIF26A, KIF5C, KIFC1, KLF16, KLF9, KLHDC3, KLHDC4, KLHL14, KLHL29, KLK15, KLK3, KLK4, KLKB1, KMT5C, KNG1, KNL1, KRT19, KRT7, KRT73, KRT74, KRT85, L2HGDH, L3MBTL1, LAMA2, LAMP3, LARP1, LAT, LCN6, LDB3, LDHD, LDLR, LEF1, LGI4, LGR4, LHB, LHX4, LILRB1, LILRB2, LILRB4, LIMS2, LIN37, LMAN1L, LMNA, LMO1, LONRF1, LOXL2, LRATD1, LRMDA, LRRC43, LRRC45, LRRC71, LRRC74A, LRRTM1, LRTM1, LSM14B, LTBP4, LTBR, LYPD1, LYPLA2, LYZL2, LYZL4, LZTS1, MACROD1, MAG, MAGEA10, MAGEA2, MAGEB18, MAP1LC3A, MAP2K2, MAP2K3, MAP2K5, MAP4, MAPK4, MAPK8IP1, MAPK8IP2, MAPK8IP3, MAPRE3, MAPT, MARCHF10, MAST2, MATK, MATR3, MAZ, MBP, MCEE, MCEMP1, MEF2D, METRN, METTL27, MGAT2, MGAT3, MIB2, MIDN, MLXIPL, MMAB, MMD2, MMP16, MMP24, MNT, MOBP, MOG, MPPED1, MR1, MRGPRF, MRPL28, MRPL51, MRPL52, MRPL9, MRPS12, MRPS18A, MRPS26, MSC, MSRB3, MSTO1, MTMR10, MTRF1L, MUC17, MUC20, MUC3B, MUC4, MUC6, MVK, MYB, MYBL1, MYCN, MYDGF, MYH11, MYH13, MYH14, MYH7B, MYL10, MYLIP, MYO19, MYOG, MYORG, N4BP2L1, NAA15, NACC1, NAGLU, NAPSA, NAV2, NCKAP5L, NCKIPSD, NCOR2, NCR3, NDRG1, NDUFAF7, NDUFV1, NECTIN2, NEDD8, NEIL1, NENF, NES, NEU2, NEU4, NEUROG1, NEUROG3, NFATC1, NFATC3, NFATC4, NGB, NGF, NIBAN1, NIBAN2, NIBAN3, NIPAL3, NKAIN4, NKAPL, NKG7, NKX2-5, NKX6-2, NMRK2, NNT, NOL7, NOP53, NOP56, NOS2, NOVA2, NPAS1, NPB, NPNT, NPPB, NPPC, NPRL2, NR2E3, NRDE2, NRF1, NRG1, NRIP2, NRK, NRROS, NSL1, NTN3, NTNG2, NUCKS1, NUDT1, NUDT16, NUDT16L1, NUDT22, NUDT4, NUP210, NUP62, NUP88, NUTM2F, NYX, OBP2B, OBSL1, OGDHL, OGG1, OLAH, OPN1MW, OR3A2, ORAI2, OSGIN1, OTOP2, OTOR, OTUB1, OXCT2, P2RX3, P3H2, PACSIN3, PAFAH1B2, PAK2, PALM2AKAP2, PAOX, PAPPA, PAPSS2, PARD6G, PARP10, PARVB, PARVG, PAWR, PCBD1, PCDH1, PCDHA5, PCGF2, PCM1, PCSK7, PCYT1B, PDCD5, PDE1B, PDE4A, PDE6B, PDE8A, PDGFRA, PDK2, PDLIM4, PDLIM7, PDPK1, PDX1, PDZD7, PELI3, PFDN4, PFDN6, PGA5, PGBD2, PGLYRP1, PGPEP1, PHLDA3, PHLDB3, PHPT1, PHYHIP, PIEZO2, PIGQ, PIGR, PIK3C2A, PIK3CD, PIK3R2, PIK3R5, PITPNC1, PITX3, PKDREJ, PLA2G4F, PLAAT4, PLCH1, PLD4, PLEKHA8, PLEKHG3, PLN, PLPPR2, PLXNA4, PMEL, PNCK, PNMT, PNPLA2, PNPLA7, POLD4, POLR1H, POLR2J, POLRMT, POMC, POU2F3, POU4F1, POU6F1, PPFIA3, PPIB, PPP1R12C, PPP1R14B, PPP1R15A, PPP1R1A, PPP2CB, PPP2R2B, PPP2R2C, PPP6R1, PPP6R2, PQBP1, PRDM6, PRDM8, PREX1, PRG2, PRKCG, PRM3, PRRC2A, PRRT2, PRSS16, PRSS27, PRSS50, PSCA, PSG6, PSMD13, PTAFR, PTBP3, PTCD1, PTGER1, PTGES2, PTH1R, PTMA, PTOV1, PTP4A3, PTPN5, PTPRA, PTPRH, PTPRS, PURA, PVR, PWP2, PWWP2B, PXMP4, PYGO1, PYGO2, RAB29, RAB35, RAB40C, RAB42, RAB6A, RABL6, RAD51C, RAD52, RAG1, RAI1, RANBP1, RANBP3, RASGRP2, RASL10B, RBM17, RBPMS, RBSN, RCC1, RCOR2, RDH16, REC8, REM1, REPIN1, RER1, RETN, REV3L, REXO1, RGMA, RGS12, RGS14, RGS6, RGS7, RHAG, RHEB, RHPN1, RIMS4, RIN3, RMDN2, RNF151, RNF187, RNF207, RNF31, RNPEPL1, ROBO4, ROM1, ROR2, RORC, RPL10, RPL23A, RPL27, RPL27A, RPL29, RPL36, RPL37A, RPL38, RPLP2, RPS10, RPS11, RPS12, RPS19, RPS20, RPS6KB2, RRAD, RRBP1, RRP1, RRP12, RSPO1, RTF2, RTKN, RTN4RL1, RTP3, RUBCN, RUNX3, RUSC2, S1PR4, SACK1C, SAP30L, SARDH, SBSPON, SCAMP4, SCAND1, SCARA5, SCARF2, SCN2B, SCNN1A, SCT, SCUBE1, SCUBE3, SDF2L1, SDK1, SEC14L4, SELPLG, SEMA6B, SEMA6D, SERINC2, SEZ6L2, SF3A2, SFRP1, SFTPB, SFTPC, SFXN4, SFXN5, SGTA, SH2D3A, SH3BGR, SH3BP2, SHANK1, SHARPIN, SHB, SHH, SIGLEC7, SIL1, SIM2, SIRT2, SIRT5, SIVA1, SIX6, SKI, SLC11A1, SLC12A3, SLC12A4, SLC12A9, SLC13A2, SLC16A11, SLC17A1, SLC22A6, SLC22A7, SLC25A19, SLC25A4, SLC25A5, SLC26A1, SLC27A5, SLC28A1, SLC29A2, SLC2A4RG, SLC34A3, SLC35C1, SLC35E2B, SLC37A1, SLC39A8, SLC43A2, SLC50A1, SLC60A1, SLC66A2, SLC6A11, SLC6A2, SLC6A8, SLC7A1, SLC7A10, SLC9A5, SLCO2B1, SLCO4A1, SLIT1, SLX1B, SMAD6, SMG5, SMG6, SMPD3, SMTNL1, SNPH, SNTA1, SNTB1, SNTB2, SNTG2, SNX8, SOCS1, SOCS3, SORBS3, SORCS2, SOX1, SPACA3, SPACA4, SPAG16, SPAG8, SPATA25, SPATA3, SPDEF, SPI1, SPN, SPOCK2, SPSB4, SPTBN4, SPTSSB, SRARP, SRC, SRL, SRPX2, SRSF8, SSBP4, SSC4D, SSNA1, SSR2, SSTR1, SSTR5, ST3GAL3, ST6GALNAC4, ST8SIA4, STARD10, STK11, STMN2, STOX1, STOX2, SUFU, SULT4A1, SUPT3H, SUSD3, SYDE1, SYDE2, SYNGAP1, SYNM, SYNRG, SYT12, SYT5, SYT6, SYVN1, SZRD1, TACC2, TACSTD2, TADA3, TAF4, TAF8, TAL1, TAP1, TAS2R1, TASL, TBCD, TBL1X, TBX1, TBX3, TBX5, TBXA2R, TCEA2, TCF15, TCL1B, TEAD2, TFAP2B, TFPI, TFPT, TFR2, TFRC, TGIF2, THAP3, TIMM17B, TIMP3, TINAGL1, TJP3, TK2, TLN2, TLX2, TM4SF20, TM6SF2, TMCC2, TMEFF2, TMEM165, TMEM259, TMEM37, TMEM43, TMEM45B, TMEM63A, TMIE, TMOD1, TNFRSF10C, TNFRSF10D, TNFRSF12A, TNFRSF19, TNFRSF6B, TNFRSF8, TNFSF13, TNFSF14, TNFSF9, TNK2, TNNT2, TNNT3, TNPO2, TNXB, TOM1, TOMM22, TONSL, TP53TG5, TPD52L3, TPM1, TPM2, TPPP, TPSB2, TRAF2, TRAF7, TRARG1, TRDN, TREX2, TRIB3, TRIM15, TRIM17, TRIM24, TRIM31, TRIM43, TRIM54, TRIM63, TRIM8, TRPM1, TRPM8, TRPV6, TRRAP, TSC22D4, TSHZ1, TSHZ2, TSLIG3C, TSPAN12, TSPAN32, TSPEAR, TSSK6, TTC22, TTC39A, TULP1, TULP3, TWF2, TXNDC11, TYROBP, U2AF2, UBAP2L, UBASH3B, UBE2B, UBE2H, UBE2J2, UBE3A, UBE3B, UBTF, UBXN6, UCKL1, UCN, UGT3A1, UNC13D, UNC5B, UPB1, UROC1, USP2, USP22, USP4, USP49, USP51, VEGFB, VENTX, VIPR2, VMO1, VPS33A, VPS37D, VPS9D1, VRTN, VSIG2, VSIR, VSTM2L, VSTM4, VWA1, WAS, WASL, WDR19, WDR5, WDR53, WDR97, WFS1, WNK2, WNT7B, WNT9A, WWOX, XAB2, XAGE3, XCR1, XRCC1, YBEY, ZBTB47, ZBTB7B, ZCCHC14, ZCCHC3, ZDHHC22, ZFHX3, ZFPL1, ZFPM1, ZFY, ZFYVE28, ZG16, ZIC1, ZKSCAN5, ZNF182, ZNF205, ZNF221, ZNF28, ZNF335, ZNF358, ZNF396, ZNF414, ZNF420, ZNF425, ZNF44, ZNF446, ZNF449, ZNF467, ZNF503, ZNF564, ZNF646, ZNF653, ZNF688, ZNF696, ZNF707, ZNF710, ZNF75A, ZNHIT2, ZSWIM8

Column: pone.0001816.s002.xls-Terms_with_Genes_Erbb2_up-Title; pone.0001816.s001.xls-ERBB2_up_Creighton-Symbol; pone.0001816.s003.xls-ERBB2_up_Creighton-Symbol
Genes (1220): AAAS, ABCB8, ABCC1, ABCC5, ABCF1, ABCG1, ABHD4, ABR, ACAA1, ACACA, ACADS, ACE, ACHE, ACIN1, ACSL1, ACTA2, ACTB, ACTN1, ACTR1A, ADAM2, ADCY6, ADD1, ADH1A, ADM, ADM2, ADPGK, AGAP1, AGPAT1, AHNAK, AIP, AK1, AKAP13, AKR1A1, AKR1B10, AKR1C1, AKR1C2, AKT1, AKT2, ALCAM, ALDH2, ALDH3B2, ALDH4A1, ALDH6A1, ALDH7A1, ALDH8A1, ALDOC, ALG3, AMN, ANGPTL2, ANGPTL4, ANGPTL6, ANKMY2, ANTKMT, ANXA1, ANXA5, AP1M2, AP3S2, AP4M1, APH1B, APLP1, APLP2, APOBEC3B, APOL2, APOM, APRT, AQP3, ARAP1, ARCN1, ARF3, ARF4, ARF5, ARFGAP1, ARFGAP2, ARG2, ARHGAP1, ARHGAP33, ARHGAP35, ARHGEF1, ARHGEF11, ARHGEF16, ARL4A, ARNT, ARPC1B, ARSB, ARSD, ASAP1, ASAP3, ASB9, ASF1B, ASIC1, ASIC3, ASIP, ASL, ASPH, ASTN1, ASXL1, ATAD3A, ATF3, ATF6, ATG13, ATG4A, ATG9A, ATN1, ATOX1, ATP1A3, ATP1B1, ATP2A3, ATP2B2, ATP2B4, ATP6AP1, ATP6V0A1, ATP6V0A4, ATP6V0C, ATP6V0E1, ATP6V0E2, ATXN1, ATXN2L, B2M, B3GALT4, B3GAT3, B3GNT3, BAHD1, BAIAP3, BAMBI, BAZ2A, BBLN, BBS1, BCAM, BCL2L1, BCL3, BCL6, BCL7B, BCR, BET1L, BEX4, BGLAP, BMAL1, BMPR1B, BRD2, BRD4, BRF1, BRMS1, BSCL2, BST2, BTBD2, BTG2, BUD23, C19orf33, C1QL1, C1orf159, C2CD2L, CA11, CA8, CAB39L, CABIN1, CACFD1, CACNA2D2, CADPS2, CALCOCO1, CALM3, CALR, CALU, CAPN1, CAPN2, CAPN5, CAPNS1, CARD14, CAST, CATSPERB, CBX4, CC2D1A, CCDC85B, CCN1, CCNG1, CD36, CD4, CD63, CD82, CD9, CDC14B, CDC25B, CDC37, CDC42BPA, CDC42BPB, CDH20, CDK11A, CDK16, CDK18, CDK2AP2, CDKN2C, CDKN2D, CDS1, CDS2, CDYL, CEACAM1, CEACAM5, CEACAM6, CEACAM7, CEBPA, CEMIP, CENPB, CFAP410, CHAC1, CHD3, CHFR, CHKA, CHMP1A, CHPF, CHRNE, CIB1, CIC, CIZ1, CKB, CKMT1B, CLCA2, CLCF1, CLDN3, CLDN4, CLN3, CLN6, CLPTM1, CLSTN1, CLTB, CLU, CNOT8, CNPPD1, CNTNAP2, COBL, COBLL1, COL6A2, COMT, COPA, COPE, COPZ2, CORO1B, CORO7, COX8A, CRABP1, CREB3L1, CREB3L2, CRELD1, CREM, CRH, CRIP1, CRLF1, CRTC3, CRYL1, CSGALNACT1, CSRP1, CST3, CSTA, CSTB, CTDNEP1, CTNNA1, CTNNBIP1, CTNND1, CTNS, CTSW, CUL7, CUX1, CXADR, CXCL11, CXCL8, CXCR3, CXCR4, CYB561, CYP19A1, CYP1A1, CYP1B1, CYP27B1, CYP4B1, CYP4F11, DAB2, DACH1, DAG1, DAP, DBNDD2, DCAF11, DCAF8, DCT, DCTD, DCTN1, DDAH2, DDB1, DDB2, DDIT4, DDR1, DDX19B, DEDD, DELE1, DEPDC5, DGCR2, DGCR6, DHCR7, DHPS, DHRS2, DIAPH1, DMPK, DNAJB1, DNAJB2, DNAJB6, DNAJB9, DNAJC4, DNM1, DNM2, DNMBP, DOCK9, DOK4, DPF2, DPYSL4, DRD1, DRG2, DSTN, DTX3, DUSP1, DUSP10, DUSP3, DUSP4, DUSP6, DYRK1A, DYRK1B, ECH1, EDC3, EEF1G, EGLN2, EGLN3, EGR1, EHBP1L1, EHD1, EIF4EBP2, EIF4H, EIF5, ELF3, ELF4, ELK1, ELL2, EML3, EMP1, ENC1, ENO1, ENO2, ENPP1, ENSA, ENTPD1, ENTPD6, EPAS1, EPB41L4A, EPHA1, EPHA2, EPHA7, EPHB3, EPHX1, EPN1, EPS8L1, EPS8L2, ERBB2, ERF, ERGIC3, ERP29, ESRRA, ETHE1, ETV5, EXOC7, EZR, F11R, F8A1, FAAH, FABP6, FADS1, FADS2, FADS3, FAIM2, FAM13A, FAM50A, FAM50B, FAM53B, FAS, FASN, FAXDC2, FBP1, FBRS, FBXL8, FBXO22, FBXO31, FBXO7, FEZ1, FGB, FGF13, FGFR1, FHOD1, FIBP, FIS1, FKBP11, FKBP1A, FKBP1B, FKBP2, FKBP8, FKRP, FLII, FLOT1, FLOT2, FLVCR2, FMO5, FOSL2, FOXO3, FRMD4B, FTH1, FUCA1, FXYD1, FXYD3, FXYD6, FZD1, FZR1, G0S2, G6PC3, GAA, GABARAP, GABBR2, GADD45G, GADD45GIP1, GALNT10, GAS2L1, GATA2, GBA1, GBF1, GCAT, GCHFR, GDF15, GGA2, GGCX, GIT1, GLG1, GLUD1, GLUD2, GMDS, GNAI1, GNAI2, GNAS, GNB2, GNL1, GNS, GOLGA1, GOLGA2, GOLGA3, GORASP2, GOSR2, GPATCH2, GPATCH2L, GPC4, GPKOW, GPR107, GPR157, GPR4, GPRASP3, GRINA, GRK6, GSK3A, GSN, GSTA4, GTSE1, GUCY1A1, GUCY1B1, GYG2, H2AX, H4C5, HACD1, HACL2, HARS1, HAUS4, HCFC1R1, HCN2, HDAC5, HERC6, HES1, HEXA, HEXIM1, HFE, HHAT, HIGD2A, HILPDA, HIP1R, HK1, HLA-A, HLA-B, HLA-C, HLA-DQB1, HLA-E, HLA-F, HLA-G, HNF4A, HNRNPUL1, HOMER2, HOXC10, HOXC11, HOXC6, HSD17B11, HSD17B4, HTRA1, HYOU1, ICA1, ICOSLG, ID3, IDH2, IDH3A, IDS, IDUA, IER2, IFI35, IFI6, IFIH1, IFIT1, IFIT3, IFITM1, IFITM2, IFITM3, IGF2R, IGFBP3, IGFBP4, IL13RA1, ILRUN, IMP3, ING1, INO80B, INSIG1, INTS5, IQGAP2, IRF2, IRF3, IRF7, IRF9, IRGQ, ISG15, ISG20, ITGA3, ITGB2, ITGB4, ITM2B, ITM2C, ITPKB, JADE2, JUNB, JUND, KANK2, KAT5, KAZALD1, KCNE4, KCNMA1, KCNN4, KCTD2, KDELR1, KDELR2, KDELR3, KDM2A, KDM5C, KEAP1, KIAA0040, KIAA0513, KLC2, KLF4, KLHDC3, KLKB1, KMO, KPNA1, KRT10, KRT20, KRT7, KRT83, KRT86, LAD1, LAMB2, LARP4B, LARP6, LDLR, LDLRAP1, LGALS1, LGALS3BP, LGALS8, LHPP, LIMA1, LIME1, LMBRD1, LMNA, LMO3, LOXL1, LPAR2, LPAR6, LRCH4, LRFN3, LRP10, LRP5, LRRC20, LSR, LSS, LTB, LTBP3, LY6E, LY6G5C, MACROD1, MACROH2A1, MACROH2A2, MADD, MALL, MAN1B1, MAN2B1, MAOA, MAP1A, MAP2K2, MAP2K3, MAP3K11, MAP3K12, MAP4, MAPK10, MAPK11, MAPK14, MAPK1IP1L, MAPK4, MAPK8IP1, MAPK9, MAPKAPK2, MAPRE2, MAPRE3, MAST2, MAU2, MAZ, MBOAT7, MC1R, MCF2L, MCM3AP, MECP2, MED9, MEF2D, METRN, MFN2, MGAT1, MGAT3, MGAT4B, MICA, MICU1, MID2, MINK1, MKRN1, MLLT3, MMP11, MMP24, MNX1, MPDU1, MPV17, MPZL2, MR1, MSX2, MT1F, MT2A, MTA1, MTARC2, MTHFS, MUC1, MUC3B, MVD, MVP, MYCN, MYH14, MYL3, MYL6, MYO18A, N4BP3, NAB2, NAGA, NAGK, NANS, NCALD, NCDN, NCOR2, NDEL1, NDRG1, NDRG2, NDUFB8, NEBL, NECTIN3, NEDD9, NEO1, NEU1, NEURL1, NF2, NFE2L1, NFKB2, NFKBIA, NFKBIL1, NGRN, NHERF2, NIBAN1, NIPAL3, NME4, NNT, NOP16, NOTCH3, NPAS2, NPC2, NPDC1, NPEPL1, NPR2, NQO1, NR2F1, NR2F2, NR2F6, NR4A1, NRGN, NRL, NRP1, NSFL1C, NUCB1, NUDC, NUDT3, NUDT4, NUDT9, NUMA1, OAS1, OAS3, OGDHL, OGFR, OPTN, OR7A17, ORMDL2, OS9, OSBP2, OSBPL2, OSGEP, OTUB1, P2RX2, P4HA2, P4HB, PABPN1, PACS1, PAF1, PAFAH1B1, PAK4, PAPSS2, PARD3, PARM1, PARP12, PARP16, PARVB, PATZ1, PAX4, PBXIP1, PCBD1, PCDH1, PCDH8, PCDHGC3, PCGF2, PCK2, PCSK1N, PDE11A, PDE4B, PDE4D, PDE4DIP, PDE8A, PDK3, PDK4, PDLIM5, PDLIM7, PDXK, PEPD, PEX10, PEX11B, PEX14, PFKL, PGAP6, PGD, PGPEP1, PHF1, PHLDA1, PHLDA3, PI4K2A, PI4KB, PIAS3, PIERCE1, PIGC, PIK3R2, PIK3R3, PINK1, PIP4K2B, PITPNA, PKD1, PKIA, PKM, PKN1, PKNOX2, PLAAT2, PLAAT4, PLAGL2, PLCB1, PLCB3, PLD3, PLEKHB1, PLK3, PLPP2, PLPPR2, PLXNB2, PLXND1, PMEL, PML, PNPLA2, PNRC1, POFUT2, POLA2, POLD4, POLG, POLR2A, POM121, POR, PPARA, PPARG, PPDPF, PPIC, PPIP5K1, PPM1G, PPME1, PPP1R11, PPP1R13B, PPP1R13L, PPP1R15A, PPP2R5B, PPP3CA, PPP3CC, PPP6R2, PPY, PRAF2, PRG2, PRKACA, PRKACG, PRKCA, PRKCH, PRKCSH, PRKD1, PRKD2, PRMT7, PROC, PROSER1, PRPF6, PRRC2A, PRRC2B, PRRG2, PRSS22, PRSS8, PSAP, PSEN2, PSKH1, PSMB10, PSMB9, PSMD4, PTBP1, PTGER4, PTGES2, PTH1R, PTK7, PTMS, PTOV1, PTP4A3, PTPA, PTPN1, PTPN18, PTPN21, PTPRF, PTPRN2, PTPRU, PTTG1IP, PUM1, PYGB, QSOX1, RAB11A, RAB11B, RAB17, RAB1B, RAB20, RAB4B, RAB5B, RABAC1, RABIF, RAD23A, RAD54L2, RAI2, RANBP10, RANBP3, RANGAP1, RANGRF, RAP1GDS1, RASSF1, RBCK1, RBM14, RBM23, RBM38, RBM4, RBMS1, RBPMS, RELA, RER1, RERE, REXO4, RGCC, RGS12, RGS16, RGS5, RHOC, RHOG, RIN3, RING1, RIPOR1, RNASEL, RNASET2, RND3, RNF10, RNF123, RNF130, RNF19B, RNF216, RPS6KA1, RPS6KA2, RPS6KA4, RRAGA, RRBP1, RTN2, RUBCN, RUNX1, RXRA, RXRB, S100A11, S100A14, S100A6, S100P, S1PR5, SALL2, SAMM50, SAR1A, SARS2, SAT1, SBF1, SBNO2, SCAMP2, SCAMP4, SCAMP5, SCCPDH, SCD, SCRN1, SDF2, SEC14L1, SEC24C, SEC61A2, SELENBP1, SEMA3F, SEMA4A, SEMA6B, SENP3, SERF2, SERHL2, SERPINB6, SERPINH1, SF1, SF3A1, SF3A2, SF3B2, SF3B4, SFN, SH3BGRL3, SH3BP4, SH3GLB2, SHMT1, SHQ1, SIL1, SIPA1L3, SKIC8, SKP1, SLC12A2, SLC12A4, SLC12A7, SLC16A3, SLC17A7, SLC19A1, SLC1A4, SLC1A5, SLC22A17, SLC25A11, SLC25A20, SLC27A3, SLC2A10, SLC2A11, SLC2A4RG, SLC30A3, SLC36A1, SLC37A1, SLC39A8, SLC50A1, SLC52A2, SLC67A1, SLC6A6, SLC6A8, SLC6A9, SLC7A11, SLC7A8, SLC9A1, SLC9A6, SLC9A8, SLCO3A1, SLCO4A1, SMAD3, SMARCA4, SMARCD1, SMC1A, SMCO4, SMG6, SMPD2, SMURF1, SMYD3, SNAP25, SND1, SNF8, SNX11, SNX15, SOX11, SOX13, SOX3, SOX9, SP1, SP100, SP110, SPAG4, SPATS2L, SPG21, SPHK2, SPN, SPOP, SPR, SPRED2, SPRY4, SPTAN1, SPTLC2, SQSTM1, SRCAP, SREBF1, SREBF2, SRRT, SSH3, ST14, ST3GAL1, ST6GALNAC2, ST6GALNAC4, STAT2, STAT3, STEAP1, STIM1, STIP1, STK24, STRN4, STX3, SUMO3, SUPT6H, SYK, TACC2, TAF1C, TAF6, TAF6L, TAGLN, TAPBP, TAPBPL, TBC1D10B, TBC1D17, TBC1D2, TBC1D22B, TBC1D8, TBX2, TBX3, TBX4, TBX6, TCEA2, TENT5A, TENT5C, TERF2, TFAP2A, TFAP2B, TFF3, TGFA, TGFBI, THBD, THEM6, TIMELESS, TIMM17B, TIMM50, TIMP1, TIMP3, TINF2, TLE5, TLN1, TM7SF2, TM9SF1, TM9SF4, TMBIM6, TMC6, TMED3, TMEM132A, TMEM147, TMEM164, TMEM258, TMEM62, TMEM63A, TMPRSS2, TMSB4Y, TNFAIP1, TNFRSF13B, TNFRSF21, TNFSF13, TNIK, TNIP1, TOP3A, TP53, TPCN1, TPK1, TPP1, TPPP, TRA2A, TRADD, TRAF2, TRAFD1, TRAPPC9, TRIB2, TRIM2, TRIM26, TRIM3, TRIM38, TRIM46, TRPA1, TSC22D3, TSPAN1, TSPAN3, TTC23, TTC9, TUBA1B, TUBA1C, TUBB2A, TUBB4B, TUBGCP2, TXNDC5, TYK2, UAP1L1, UBA1, UBE2A, UBE2L6, UBE3B, UBTD1, UCP2, UNC45A, UPF1, UPK1A, UPK2, UPK3B, UQCRC1, UQCRFS1, USP11, USP5, UTRN, UVRAG, VAC14, VAMP2, VASP, VAT1, VDAC1, VDR, VEGFA, VEGFB, VIPR1, VLDLR, VPS37B, VPS4A, VPS52, VPS9D1, VTI1B, VWA1, WAC, WASF2, WBP2, WEE1, WIPI1, WIZ, WLS, WNT11, WNT5A, WNT7B, WSB1, WWOX, YIPF2, YIPF3, YPEL1, ZBTB48, ZC3H12A, ZC3HAV1, ZDHHC3, ZDHHC4, ZER1, ZFP36, ZFP36L1, ZFP36L2, ZFPL1, ZGPAT, ZIC3, ZKSCAN5, ZMIZ1, ZNF185, ZNF20, ZNF219, ZNF222, ZNF224, ZNF236, ZNF282, ZNF318, ZNF365, ZNF394, ZNF45, ZNF467, ZNF609, ZNF76, ZNRD2, ZYX
